Paper: PMC6115859
Gene lists read by software from the paper's tables and supplementary files (Rummagene). Names were converted to human gene symbols, whatever the organism studied; row order is not kept.

Column: cells-07-00108.nxml--Chemokine
Caption: have compared the function of chemokines in adaptive immunity and the tumor microenvironment (see **Table 1**)  Excerpt of chemokine/chemokine receptors involved in the homeostatic and inflammatory adaptive T cell immune response and function in tumor immunology. More than 50 chemokines and 20 chemokine receptors have been described. Therefore, this table is limited to the migration axes described in the introduction section and the 11 among which this thesis revolves around (highlighted in bold font). Abbreviations: DC, dendritic cell, ILC, Innate lymphoid cells, LN, lymph node, MDSC, myeloid derived suppressor cells, NK, Natural Killer cells, NKT, Natural killer T cells, TAM, tumor associated macrophages, TAN, tumor associated neutrophils, Th, Thelper, TLS, Tertiary lymphoid structures, Treg, regulatory T cell. The role of chemokines in pro-tumor and anti-tumor responses have been reviewed in detail by Viola et al 2012 [13]. This table is a modified merger from Viola et al. 2012 [13] and Griffith et al. 2014 [38]CCR2, CCR3CCR5CCR4CCR7CCR9CXCR1, CXCR2CXCR1,CXCR2,CXCR3CXCR4CXCR6
Genes (16): CCL22, CXCL16, CCL5, CXCL12, CXCL10, CCL3, CCL17, CXCL1, CXCL8, CCL2, CXCL9, CCL21, CCL25, CXCL11, CCL4, CCL19

Column: cells-07-00108.nxml--Receptor_s
Genes (7): CCR5, CXCR3, CCR9, CCR7, CCR4, CXCR4, CXCR6
